Gene lists read by software from the paper's tables and supplementary files (Rummagene). Names were converted to human gene symbols, whatever the organism studied; row order is not kept.

Genes (13): ALDH3A1, CD34, FN1, GAPDH, KERA, KLF4, LUM, NANOG, NGFR, PAX6, POU5F1, SOX2, THBS1
Column: biomolecules-15-00438.nxml-Table_A1-Genes

Paper: PMC11940411
